Paper: PMC10810843
Gene lists read by software from the paper's tables and supplementary files (Rummagene). Names were converted to human gene symbols, whatever the organism studied; row order is not kept.

Column: 41467_2024_44932_MOESM1_ESM.pdf-0-Subtype
Genes (31): JAK1, IDH2, IRF3, MYD88, STING1, CGAS, MAVS, IFNL1, IFNAR2, IFIH1, TLR3, IRF9, CCL2, IFNAR1, ISG15, RELA, IFNA1, IFIT1, IFNL2, RIGI, TP53, IRF7, IFNG, STAT1, IDH1, ATRX, IFNB1, TYK2, CXCL10, TBK1, CCL5
